Paper: PMC5801741
Gene lists read by software from the paper's tables and supplementary files (Rummagene). Names were converted to human gene symbols, whatever the organism studied; row order is not kept.

Column: v1.xml-Table_2-Gene
Genes (16): NBN BARD1 BRIP1 MRE11 ATM MSH2 MLH1 BRCA1 RAD51C RAD50 PMS2 CHEK2 MSH6 PALB2 RAD51D BRCA2

Column: v1.xml-Table_3-Gene; v1.xml-Table_4-Gene
Genes (10): MSH6 PALB2 ATM RAD51D BRCA2 BRCA1 BRIP1 RAD51C MSH2 NBN
